Source: Rummagene, which extracts columns of genes from supplementary tables. Genes are given as human symbols even where the study used another organism, and not in the table's order.

Genes (24): HLA-C HLA-DQB2 HLA-E HLA-DQB1 HLA-A HLA-DQA1 HLA-DQB3 HLA-DMB CD86 HLA-B HLA-DPB1 HLA-DMA HLA-DRB1 CD40 HLA-DRA CD80 HLA-DOA HFE HLA-G HLA-F HLA-DQA2 HLA-DRB5 HLA-DOB HLA-DPA1
Column: 41232_2022_201_MOESM5_ESM.csv--Unnamed_0
Caption: Additional file 5: Supplementary Table S4

Genes (22): HLA-DMA HLA-DOA HLA-B HLA-A HLA-DQA1 HLA-E CD80 HLA-DPA1 HLA-DQB1 HLA-C HLA-DOB HLA-G HLA-DQA2 HLA-DRB1 CD86 HLA-DPB1 HLA-DRB5 HLA-DQB2 HLA-DRA HLA-DMB HLA-F CD40
Column: 41232_2022_201_MOESM5_ESM.csv--Geneid
Caption: Additional file 5: Supplementary Table S4

Paper: PMC9248164
